Paper: PMC9883900
Source: Rummagene, which extracts columns of genes from supplementary tables. Genes are given as human symbols even where the study used another organism, and not in the table's order.

Column: 13048_2022_1065_MOESM9_ESM.xls-Table_S3-Table_S3_Summary_of_51_recognized_PYAGs; 13048_2022_1065_MOESM9_ESM.xls-TableS4-Unnamed_3
Caption: In total, two RNA-sequencing (RNA-seq) datasets and five GEO OC cohorts (GSE140082, GSE63885, GSE32062, GSE261**9**)  Additional file 9: Table S1. Basic characteristics of datasets enrolled in this study for identifying pyroptosis-associated genes (PYAGs) signatures. Table S2. Demographic and clinical characteristics of 1334 ovarian cancer patients from TCGA-OV and five GEO cohorts. Table S3. Summary of 51 recognized PYAGs. Table S4. Summary of DNA methylation modifications of 51 PYAGs with DiseaseMeth 2.0. Table S5. The prognostic values of 49 PYAGs in OC patients of TCGA-OV and five GEO cohorts. Table S6. Spearman correlation analysis of the 49 PYAGs in OC. Table S7. The activation states of biological pathways in distinct pyroptosis-associated clusters (PACs) by GSVA enrichment analysis. Table S8. The TME score and tumor purity of OC samples were analyzed with ESTIMATETable S9. Functional annotation of the differentially expressed genes（DEGs） between the two PACs.. Table S9. Functional annotation of the differentially expressed genes（DEGs） between the two PACs.Table S9. Functional annotation of the differentially expressed genes（DEGs） between the two PACs. Table S9. Functional annotation of the differentially expressed genes（DEGs） between the two PACs. Table S10. Prognostic analysis of 889 DEGs using a univariate Cox analysis. Table S11. Distribution of PYAG scores in the different pyroptosis subtypes (Kruskal-Wallis H test, P<0.01). Table S12. Relationships between the expressions of CD8, GSDMD, GZMB and clinicopathological parameters of 65 ovarian cancer patients. Table S13. Correlation between Pyrsig score and expressions of GSDMD, GZMB in 65 ovarian cancer patients
Genes (51): AIM2 BAK1 BAX CASP1 CASP3 CASP4 CASP5 CASP6 CASP8 CASP9 CHMP2A CHMP2B CHMP3 CHMP4B CHMP4C CHMP6 CHMP7 CYCS ELANE GPX4 GSDMA GSDMB GSDMC GSDMD GSDME GZMA GZMB HMGB1 IL18 IL1A IL1B IL6 IRF1 IRF2 NLRC4 NLRP1 NLRP2 NLRP3 NLRP6 NLRP7 NOD1 NOD2 PJVK PLCG1 PRKACA PYCARD SCAF11 TIRAP TNF TP53 TP63

Column: 13048_2022_1065_MOESM9_ESM.xls-Table_S5-Table_S5_The_prognostic_values_of_49_PYAGs_in_OC_patients_of_TCGA-OV_and_five_GEO_cohorts
Genes (49): AIM2 BAK1 BAX CASP1 CASP3 CASP4 CASP5 CASP6 CASP8 CASP9 CHMP2A CHMP2B CHMP4B CHMP4C CHMP6 CHMP7 CYCS ELANE GPX4 GSDMB GSDMC GSDMD GSDME GZMA GZMB HMGB1 IL18 IL1A IL1B IL6 IRF1 IRF2 NLRC4 NLRP1 NLRP2 NLRP3 NLRP6 NLRP7 NOD1 NOD2 PJVK PLCG1 PRKACA PYCARD SCAF11 TIRAP TNF TP53 TP63

Column: 13048_2022_1065_MOESM9_ESM.xls-Table_S6-Table_S6_Spearman_correlation_analysis_of_the_49_PYAGs_in_OC
Genes (42): AIM2 BAK1 BAX CASP1 CASP3 CASP4 CASP5 CASP6 CASP8 CASP9 CHMP2A CHMP2B CHMP4B CHMP4C CHMP6 CHMP7 CYCS ELANE GPX4 GSDMB GSDMC GSDMD GSDME GZMB HMGB1 IL18 IL1A IL1B IL6 IRF1 IRF2 NLRC4 NLRP1 NLRP3 NLRP6 NLRP7 NOD1 NOD2 PLCG1 PRKACA PYCARD TNF

Column: 13048_2022_1065_MOESM9_ESM.xls-Table_S6-Unnamed_1
Genes (45): BAK1 BAX CASP1 CASP3 CASP4 CASP5 CASP6 CASP8 CASP9 CHMP2A CHMP2B CHMP4B CHMP4C CHMP7 CYCS ELANE GPX4 GSDMB GSDMC GSDMD GSDME GZMA GZMB HMGB1 IL18 IL1A IL1B IL6 IRF1 IRF2 NLRC4 NLRP1 NLRP3 NLRP6 NOD1 NOD2 PJVK PLCG1 PRKACA PYCARD SCAF11 TIRAP TNF TP53 TP63

Column: 13048_2022_1065_MOESM9_ESM.xls-Table_S10-Table_S10_Prognostic_analysis_of_889_DEGs_using_a_univariate_Cox_analysis
Genes (982): AADAC ABHD8 ABLIM1 ACAP1 ACOT8 ACTR5 ACTR6 ACVR1 ADAMDEC1 ADAMTS14 ADAMTS2 ADAMTSL1 ADH1B ADIPOR2 ADNP AGAP1 AGPAT4 AGTR1 AHDC1 AIFM1 AKR7A3 AKT2 ALDH4A1 ALDOA ALPK1 ALPK2 ALS2 AMPD1 ANGPT1 ANGPTL2 ANK2 ANKLE1 ANKRD13B ANKRD22 ANKRD46 ANO6 ANXA1 ANXA7 AP4E1 APCDD1L APEX2 APOBEC3C APOBEC3D APOBEC3F APOBEC3G APOL1 APOL2 APOL4 APOL6 AQP1 ARFIP1 ARHGEF10L ARL1 ARL4D ARMC3 ARMC9 ASB2 ASPHD1 ASPN ATG4B ATP6V0A1 AXL B3GNT3 B4GALT1 BATF2 BBS10 BCKDK BCL2A1 BCL2L14 BDKRB1 BFSP2 BIRC3 BLCAP BLVRA BRSK2 BTLA BTN2A2 BTN3A1 BTN3A2 BTN3A3 C16orf54 C1orf122 C2 C3 C6orf118 CAB39L CACNB3 CADPS2 CALCRL CAMKV CAPN11 CAPRIN2 CAPZB CARD18 CASR CBFA2T2 CCDC107 CCDC117 CCDC134 CCDC14 CCDC3 CCDC69 CCDC77 CCDC80 CCDC92 CCDC97 CCL13 CCL17 CCL18 CCL20 CCL23 CCL25 CCL5 CCL7 CCND1 CCR2 CCR7 CCR8 CCT7 CD1A CD1C CD1E CD2 CD209 CD226 CD244 CD247 CD27 CD274 CD38 CD3D CD3G CD40LG CD44 CD52 CD58 CD6 CD7 CD70 CD72 CD74 CD79B CD80 CD83 CD8A CD96 CDC42SE2 CDCA7L CDK2AP2 CDK5RAP1 CDK5RAP2 CDK6 CDKL2 CDYL2 CEACAM1 CELSR3 CERCAM CFAP107 CFAP276 CFB CFI CH25H CHD4 CHD6 CHDH CHERP CHGB CHIT1 CHMP5 CHST2 CHSY3 CIC CIITA CKB CLCN6 CLDN10 CLDN9 CLEC10A CLEC12A CLEC4C CLEC4E CLGN CLIC4 CLIP3 CNPY4 CNRIP1 COG3 COL10A1 COL11A1 COL3A1 COL5A2 COL6A2 COL6A3 COL6A6 COL8A1 COMMD5 COPS8 COPZ2 CORO1C CP CPAP CPNE1 CR1L CRELD2 CRISPLD2 CRY1 CRYAB CRYBB3 CSE1L CSF2 CSF3R CSNK2A1 CSRNP2 CSRNP3 CTHRC1 CTLA4 CTNNBL1 CTSA CTSC CTSH CTSW CUL3 CX3CL1 CXCL1 CXCL10 CXCL11 CXCL12 CXCL13 CXCL2 CXCL3 CXCL5 CXCL9 CXCR3 CXCR4 CXCR6 CXorf65 CYBA CYP4B1 CYRIA CYTIP DACH1 DCAKD DCN DCTN2 DCUN1D2 DDHD2 DDO DDX27 DDX51 DENND2D DHX35 DHX58 DIDO1 DKK3 DLEC1 DMPK DMWD DNAH11 DNAH7 DNAH9 DNAI3 DNAJB5 DNAJC18 DOCK11 DOCK4 DOCK6 DOK2 DPP9 DPT DPY19L4 DRC2 DSE DSTYK DUSP19 DUSP4 DVL2 DYNC2I1 DYRK1B EBAG9 EBF2 EBI3 ECH1 ECM1 EDNRA EEPD1 EFEMP1 EFHC2 EFHD1 EFS EGLN3 EGR1 EGR3 EHD2 EID2 EIF4E3 EIF5A2 ELAVL3 ELK3 EMILIN3 ENAH ENOSF1 EOLA2 EP400 EPS15L1 ERAP1 ERBB2 ERC1 ERCC1 ERCC2 ERF ERGIC3 ESPNL ESR2 ETV7 EXOSC4 EXOSC5 EYA4 FAAH2 FAM168B FAM174C FAM20A FANCC FAP FAR2 FARP1 FARSB FASLG FBL FBN1 FBXO11 FBXO15 FBXO16 FBXO2 FBXO21 FBXO46 FCHO2 FCN1 FCRL2 FCRL3 FGF5 FHL3 FIBIN FLRT3 FLT3 FLVCR2 FMO2 FN1 FOXN4 FOXP3 FRMD6 FRRS1 FSTL3 FXYD5 FXYD6 FXYD7 G0S2 GALNT10 GALNT5 GAS1 GBP2 GBP4 GBP5 GCH1 GDAP1 GEM GFI1 GFPT2 GIT1 GJB2 GK GLA GLS2 GNAS GNLY GPAM GPC1 GPR155 GPR171 GPR174 GPR18 GPSM3 GRAP2 GREM1 GRIK5 GRIN3A GRIP1 GRK5 GRPEL1 GRWD1 GTF3C2 GUCA1B GZMA GZMB GZMK GZMM HADHA HAPLN3 HAS2 HDAC1 HDAC2 HIC1 HIF1AN HIF3A HLA-A HLA-B HLA-DMA HLA-DMB HLA-DOA HLA-DOB HLA-DPA1 HLA-DPB1 HLA-DQB2 HLA-DRA HLA-E HLA-F HMGN3 HNRNPH3 HNRNPR HNRNPUL1 HP HSCB HSD3B7 HTRA4 HYDIN ICAM3 ICOS IDO1 IDO2 IER5 IFNAR2 IFNB1 IFNG IFT38 IFT52 IGLL1 IGSF6 IKZF3 IL12A IL12RB2 IL18BP IL18RAP IL2 IL21R IL2RB IL2RG IL32 IL4I1 IL6R IL7R INA ING4 ING5 INHBA IRAG1 IRF1 IRF2BP1 IRF4 IRS1 ISG20 ISM1 ITGA11 ITGA2B ITGAL ITGAX ITGB3 ITK JAKMIP1 KALRN KBTBD6 KBTBD7 KCNE4 KCNJ14 KCNJ15 KDM5B KHDRBS1 KIAA1755 KIF1A KIF26B KIF9 KIR2DL4 KIR3DL1 KLF10 KLF12 KLF16 KLF2 KLF6 KLF7 KLHL2 KLHL6 KLRB1 KLRC3 KLRC4 KLRD1 KPTN KYNU L2HGDH L3MBTL2 LAIR2 LAMP3 LANCL1 LAP3 LAT LAX1 LCK LCP1 LCP2 LDHA LEFTY1 LGALS2 LGALS4 LIAT1 LILRA4 LIN28B LMNA LMO7 LRG1 LRIG3 LRRC15 LRRC23 LRRK2 LRRN4 LRRTM4 LSM14A LSM14B LST1 LTA LTB LTBP4 LUM LY75 LY9 LYN LYZ MACROH2A2 MAFB MAGT1 MALL MANBAL MAP3K4 MAPT MARCKS MAST1 MAST4 MBNL2 MED25 MED29 MEGF10 MEGF8 MEI1 MMP12 MMP14 MMP2 MMP25 MMP3 MMP9 MMS19 MORN3 MPP2 MRPL40 MRPL54 MT1X MT2A MTCP1 MTPAP MUC1 MYLK2 MYO1G MYOM3 MYT1 NAP1L1 NBL1 NBN NBPF1 NBPF3 NCR1 NDUFA10 NEBL NEDD4 NEXN NFKBIA NFKBIE NFS1 NINJ1 NINL NKAIN4 NKD1 NKG7 NLRC3 NLRC5 NLRP12 NOD1 NOD2 NOS1 NOVA2 NPM2 NR1H3 NR1I2 NR2F1 NSDHL NTAN1 NTF3 NUFIP1 NUP37 NXT2 OAZ1 ODAD1 OLFML3 OMD OPTN OSBPL2 OSCP1 P2RY10 P2RY6 P4HA3 PAF1 PAFAH1B3 PAK4 PALM2AKAP2 PAM PAPPA PARP10 PARP3 PCDH8 PCIF1 PCYT1A PDCD1 PDLIM2 PDLIM3 PDPR PDRG1 PDZK1IP1 PEX26 PEX3 PGK1 PHF5A PHLDB2 PHLDB3 PIERCE1 PIGR PIGT PIGU PIH1D2 PILRA PIR PLA2G2D PLA2G7 PLAAT2 PLAAT4 PLAGL1 PLCB1 PLCD4 PLCG1 PLEKHG1 PLEKHG4 PLEKHH1 PLEKHH3 PLN PLXDC2 PLXNA4 PLXND1 PMCH PMP22 PNRC2 PODN PODNL1 POLD2 POLR1G POLR3F PPARG PPIF PPIL6 PPP1R8 PRF1 PRKAB2 PRRG4 PRRX1 PRSS16 PRTFDC1 PSMA4 PSMA5 PSMB10 PSMB8 PSMB9 PSME1 PSTPIP2 PTAFR PTDSS2 PTGFR PTGS2 PTPN7 PTPRA PUM1 PYHIN1 QPCT RAB37 RAD17 RAG1 RALGAPB RALGPS1 RALYL RAP1GAP RAP2B RASAL2 RASGRP1 RBM39 RBM6 RBX1 RCN2 REPS1 RFX1 RGL1 RGL4 RGS14 RGS22 RIBC1 RIC3 RIPK1 RMND5A RNF113A RNF144B RPAIN RPIA RPL11 RPL18 RPRD1B RPS11 RPS29 RRP12 RSAD1 RSPH1 RSPO3 RUNDC3A RXFP1 S100A13 S1PR4 SAE1 SAMD13 SAMD4B SAP18 SARS2 SAT1 SCG2 SCGB3A1 SCO2 SDF2L1 SELL SEMA4A SERP2 SERPINA1 SERPINB1 SERPINB8 SERPINE1 SERPINI2 SFRP2 SFRP4 SGPP2 SH2D1A SH3BGRL3 SH3BP4 SHBG SHMT2 SHOX2 SHPRH SIT1 SIX5 SKP2 SLA2 SLAMF1 SLAMF7 SLAMF8 SLC10A3 SLC12A8 SLC1A3 SLC22A4 SLC25A29 SLC34A2 SLC36A1 SLC41A3 SLC43A3 SLC4A4 SLC4A8 SLC5A1 SLCO6A1 SLIT1 SLITRK5 SMAGP SMUG1 SNAP29 SNX20 SNX6 SNX8 SOCS1 SOD2 SOX11 SP4 SPA17 SPACA3 SPAG8 SPAST SPATA2 SPCS2 SPCS3 SPHK2 SPIB SPIC SPN SPOCD1 SPTBN1 SS18L1 SSR4 ST3GAL1 ST3GAL6 ST6GAL1 ST6GAL2 ST6GALNAC3 STAC3 STAMBPL1 STAP1 STAT1 STAT3 STAT4 STAU1 STC1 STEAP4 STK25 STRAP STRN4 STX11 STX1A SUSD2 SVEP1 SYMPK SYNPO2L SYT1 SYT13 TACC2 TAF13 TAF4 TANC1 TANK TAP1 TAPBP TAPBPL TBC1D10C TBCB TBX21 TCEAL4 TCF7L1 TCP10L TCTA TECPR2 TEKT2 TEKT3 TEX11 TEX261 TFCP2L1 THBS2 THOC1 TIFA TIGIT TIMM50 TLR3 TMEM145 TMEM156 TMEM165 TMEM17 TMEM171 TMEM190 TMEM200A TMEM219 TMEM231 TMEM59L TMOD1 TMOD2 TNF TNFAIP2 TNFRSF11B TNFRSF14 TNFRSF18 TNFRSF4 TNFRSF9 TNFSF11 TNFSF14 TNFSF9 TNIP3 TNNT2 TOMM20 TP53BP1 TPM3 TPST2 TRAF3IP3 TRAT1 TRIL TRIM21 TRIM22 TRIM26 TRIM38 TRIM69 TSHZ3 TSPAN6 TSPYL4 TTC23L TTC31 TTC39C TTLL4 TTPAL TUB TUBE1 TULP3 TUSC2 TWIST1 TYMP UBA2 UBA6 UBASH3A UBB UBE2J1 UBE2L6 UBE3B UBE4B UGP2 UPK1A USF1 USP11 USP39 VAMP8 VCF2 VEGFA VPS28 VSTM2L VTA1 VWA3A VWA5A WARS1 WDR93 WFIKKN2 WIPF3 WIZ XPNPEP2 YIPF4 YWHAH ZAP70 ZBBX ZBTB39 ZBTB40 ZC3HAV1 ZCCHC24 ZDHHC17 ZFP14 ZFP64 ZMYND10 ZNF10 ZNF12 ZNF133 ZNF142 ZNF146 ZNF180 ZNF225 ZNF233 ZNF385A ZNF385D ZNF396 ZNF420 ZNF490 ZNF512B ZNF526 ZNF529 ZNF565 ZNF567 ZNF568 ZNF573 ZNF574 ZNF607 ZNF682 ZNF683 ZNF750 ZNF780A ZNF780B ZNF80 ZNF831 ZNFX1 ZSWIM1
